Paper: PMC7052373 (part 3 of 6)
Gene lists read by software from the paper's tables and supplementary files (Rummagene). Names were converted to human gene symbols, whatever the organism studied; row order is not kept.

Column: Table_8.xlsx-MXE-Unnamed_2
Caption: As shown in Figure 5A , 6310 AS events (2,524 upregulated and 3,786 downregulated; **Supplementary Table 8**)  Click here for additional data file
Genes (2434): POLR2K, BIN1, FGFR1, CLN6, RANBP10, NOP53, DBT, DYNC1LI2, CTBP1, EIF4A1, ZSCAN20, ZNF562, TSPAN3, RPS13, TTC8, MCRIP2, KIF23, RUNX1, CACUL1, LDHA, ETFA, PUS7, DDX50, PLAC8, TTC3, CCNL1, C12orf75, ZFYVE27, ALDH7A1, SIRAL1, RPS9, RXRB, ABCB9, ADAM9, PHKG2, SSBP4, ST3GAL3, PTTG1, SNX14, USP42, SCRN2, ITGB1BP1, RILPL2, LY6G5C, PGAP2, NAA20, MAPKAP1, PEX14, PTPN9, MTFR1L, SMARCD1, MED1, DNAJA1, SEC13, GARNL3, CLK1, ALG13, KIF9, LIAS, CALU, OLA1, DCTN1, ARL1, GLA, MME, DNAJA3, PSMA4, SLC2A8, UBE2F, DHRSX, ACLY, USP8, MBTD1, PLSCR1, RGP1, ZKSCAN4, HBS1L, GLB1, C1orf35, SH3GLB2, COG5, AP3S1, FTSJ1, JAG2, TC2N, COQ9, MUTYH, NEDD4L, NAA16, MYL6, NUP54, SOBP, PKN3, GSTP1, ASAP1, BBS1, SNCAIP, SECISBP2, CENPN, POLL, AREL1, PSME3, CIB1, MOCOS, GNAO1, CCNL2, UGP2, TSACC, KPNA1, PTGES3L, GINS1, LMBR1, NCOR1, NUP160, USPL1, ABHD18, PEX3, CEP43, RALY, PIGK, MLH1, HDAC11, PNKP, IFI16, COL18A1, DPY30, PLS3, GPR161, CHMP1A, PAPOLA, GATB, PBX2, MEIS3, AUP1, IL12A, ESYT2, ATG16L1, ETV4, GCSH, WDR1, NDFIP1, DDX19B, NACC2, RAI14, CENATAC, NINJ1, KTN1, OCIAD2, SNX5, KRT7, TONSL, HROB, TRAPPC10, NDRG4, INO80E, PPM1G, PRR5L, OAS1, MDM2, NCS1, SYNJ2BP-COX16, MBOAT2, BTN3A3, ANKFY1, SMU1, ATP6V0A1, TSPAN14, TRIT1, CHKA, TK2, MRPL30, SP100, SSBP3, PLPP5, RBMS2, HACD1, NUDT22, RPLP0, MCPH1, APH1B, KIF1C, PTPA, INTS10, TMEM135, COX10, ANKRD39, SARNP, ERCC1, DHX40, ATOX1, PPP1R8, AFMID, ATP5PD, SSR1, DCTN5, ROBO3, NDUFA10, CCDC125, CEP76, C12orf43, IFI27L1, TOGARAM1, EML2, EHMT1, USP1, ILRUN, DBNL, TCTN1, P4HA2, TRAIP, TCTN3, LCMT1, NBN, USP32, SOD2, MKS1, PHF20, MPZL1, COPS8, CTSB, EXOG, TCOF1, FCSK, RPRD2, ACSF2, MAPK9, MDC1, BSDC1, EIF2A, EZH1, RALGPS2, MAP4, COPS6, PDCL, EDEM2, ZHX3, DRG1, NDUFC1, DHX35, CDHR3, GON4L, ZDHHC5, CREM, ZNG1E, GPI, DYNC1I2, TLE4, TMEM116, CENPT, DNAJC7, SLC38A9, NME6, WDR27, DNPEP, EPB41L1, DDX55, ZNF195, WDR77, ZNF268, PIH1D1, ARHGAP4, CSNK2A2, CPSF4, MAP4K4, SGTA, PMPCA, USP13, DRAM2, TMEM143, SMPD4, NPRL2, TMEM63B, ZCCHC8, ARB2A, FLVCR2, CCN1, SETX, EPB41, DENND2B, ADAM15, TYW5, ARPC1A, ELP2, MED6, MPDU1, PACC1, RPA1, RAB18, BORCS8, METTL26, VIT, CCT6A, UBXN11, PRR5, NFATC2IP, LRRC41, EXOSC1, PSMD4, EMC7, LIPH, IFT25, CENPP, ATAD3A, HIP1, UBE2T, MTHFD1L, FKBP15, NAA25, GLOD4, ODAD4, ABHD16A, RFWD3, CSE1L, CAPRIN2, IMMP1L, ANXA6, BARD1, TRPT1, SHMT1, PKD1, CNOT11, SLC35B3, MBNL2, LARP1B, SOAT1, TBC1D1, SMAD2, SS18, TRAPPC6A, CHP1, CDKN3, GTF2I, POP4, GRINA, PLEKHA6, CSRP1, TMEM67, ZC3H18, NLRP1, KANSL2, PARP12, MICA, C1orf50, UBA1, ZNF621, COPG1, PEX13, COL4A6, ZC3H14, CLHC1, RIC1, ZCCHC7, RPL18, PPP6R3, THBS3, KATNA1, OGDH, OMA1, PGAP3, PPRC1, GRB10, RELCH, SERAC1, RARS2, ATP1B3, PTPN3, NRG1, NPDC1, CD164, ATF1, OSCP1, MUC1, SNX1, TAF8, SLC25A45, NPLOC4, LAPTM4B, TTC7A, EMID1, P3H4, INPP1, SAXO6, RAB5IF, RIOK1, TP73, GYG2, PSMC3, OFD1, SDAD1, GOLPH3L, DAGLB, RFC1, TCF12, EIF3M, OPA1, KIRREL1, NDUFS2, POMGNT1, TRMT2B, BCL2L11, DTX2, NDUFAF6, MOK, FUNDC1, GOT1, RPL11, CCNJ, UNC119, RGS7, EIF3I, NAT1, PDS5B, UBE3A, UBE2G1, RNF4, ACSL5, LMO7, PSTPIP2, NOC2L, ACAT1, MRRF, SUPT7L, JKAMP, FBN2, KDSR, TBC1D22A, CCDC117, CHN1, ZMYND8, CTDP1, KDM6A, MTFR1, CNDP2, PALM2AKAP2, TRMT10B, BLTP2, TDRD3, PITHD1, ACSL1, SRGAP1, CYRIB, P2RX6, BOK, STK10, FUBP3, UBE2E1, CLK2, ST6GAL1, WWC1, ICMT, LBR, RELL2, HLCS, GPD2, PDK1, TESK2, FLAD1, SURF2, PLOD3, AKT3, MGLL, PSMA7, PRKAB2, CARD19, UXT, MAX, IL15RA, ELP3, STK24, EIF5B, LARS2, CIZ1, HSPH1, PTTG1IP, ZCCHC10, PRRC2B, ZRANB2, SKP2, RPS24, LGMN, SSB, CES2, CCNT1, SGK3, VAPB, CBX4, STX16, DLST, CKLF-CMTM1, VMP1, PBX1, RPL5, HDHD5, PRRT1, DUS1L, CHURC1-FNTB, TTLL5, YBX1, SLC25A23, NUMB, FLACC1, RAD17, SLC37A3, KSR1, OCLN, IDH3A, STK3, CCT5, PEX16, MTERF4, TSEN2, COMMD6, CEP250, FAM20C, RPS10-NUDT3, CORO1C, PIAS4, SLC23A2, ASAH1, HEXA, SBF2, ABCC10, CPNE1, EVI5, LARS1, SLC66A1, SCFD1, TXN, CACNB4, WSB2, NADK, CMC2, STK26, BRIP1, ATG16L2, INTS11, ZNF532, MCAM, DEK, PTGES3, RSPH4A, PDIA3, TXNRD1, PHF11, GINM1, PABPC1L, SFI1, NLRC5, UBR2, FXYD5, ANKMY1, CEP63, DSCC1, ANP32E, HSD17B11, AHSA1, CDK5RAP1, MANBAL, P2RX5, FBXO9, RPS6KC1, ITGB4, MCCC2, WDR45, PDLIM3, RPN2, MBD2, CNOT2, CASK, EMP3, ZNF655, RNF114, HDAC3, ENO3, TRAF7, UST, TPP2, SYVN1, MSH6, MAPKAPK3, CPLANE1, DHTKD1, CYP2S1, B4GALT4, CGAS, USP22, PITPNB, TOM1L1, NDUFS4, SLC35D4, RBBP8, DDX56, SKP1, MBD1, SH3D19, IQGAP3, MYDGF, DCLRE1C, TTC7B, PRKDC, AGAP4, TUBGCP4, RINT1, TET3, SERINC3, RTN4, SLC35A3, GPR137, PLEKHG3, PIGN, EEF2KMT, AFG1L, TJAP1, ADGRE5, PES1, ZFAND2B, METTL15, ARID1B, POLR2G, PBRM1, LYPD6, TIMM50, RAD1, IKZF2, SUZ12, RAB6A, RASSF4, PDCD6, RAB1A, DHRS4, MTDH, PLEKHG2, NUDCD2, MPHOSPH9, LDAH, LITAF, SBNO1, CRIM1, BABAM1, TPRG1L, CEP290, ANKRD28, VPS26A, COLEC11, OLR1, CCDC24, SCARB1, APOO, RPL34, CADM1, EIF2D, CRTC1, MLKL, ADCY6, GSTO1, SPINT1, IL13RA1, FRMD8, TPM1, GPHRA, PRDX5, PLEKHA2, SLU7, CAMK2G, MEAF6, AATF, PDLIM7, ADA, PPOX, ZNF174, CENPU, PHF10, SHMT2, MIS18A, BABAM2, ATP6V1D, PLAAT3, DPY19L4, IQCK, NAA60, TXNDC9, SLC11A2, NAXD, MASTL, SMARCE1, PNPO, DHDH, NARS2, GOLT1B, MDM4, DAB2, HAUS1, ARHGAP1, USP37, ATAT1, TAF6, HAT1, PCCA, GRN, RPS2, DGKA, BMS1, QRICH2, NFIX, NIN, ZNF143, NGLY1, RNPEP, ENDOV, SLC7A6, TRAF3, ACTN4, IL32, RTN4IP1, MRPL15, DESI1, IRAK1, DNAJC10, SPRING1, ZNF266, PRKD3, SHC1, TPCN2, SLC47A1, KATNIP, CTNS, UNC13D, IRF7, PNPLA4, ANKRD13A, MSH5, NISCH, ZNG1F, FANCA, COL9A3, ASS1, RPS6KB1, PPP2R3C, VPS36, HAUS2, USP10, ITCH, FLII, TXLNA, TIAM1, MAP2K5, MED27, EBPL, HPSE, COPZ1, OSBPL9, IGBP1, RCN2, RPS6KA3, HMGCL, ABRAXAS1, HDAC8, JPT2, MGAT4B, CENPS, BKGD, CASP4, PPIL3, ZNF512B, MARK1, SAMD11, PARPBP, ZNF322, TMEM175, INO80, RPS3, USP48, RCC2, ADNP, MEF2C, FYN, AIG1, TAMM41, FKTN, PSMD13, RASA3, ARHGAP26, ZNF480, SEMA4F, CCNY, HNRNPA1, PXN, UBA2, MTHFSD, CREBBP, TMEM52B, RER1, TCF25, ITPA, WDR59, EZR, MARCHF6, DNM1L, DLG1, SLC35F2, MAN2B1, GNB5, HMGCS1, METTL16, RBM10, THRB, PPFIA1, AKAP8L, NUP93, PGD, TBL1XR1, ZNG1A, CALCOCO2, GSN, ENOX2, RNF181, PSMA5, LTBR, CWF19L1, MYSM1, BRPF3, SLC18B1, CCDC57, EIF4G3, NAA35, ANXA2, MTRF1L, ARPC4, STRIP1, SLC25A13, RBM6, KRIT1, NUCB2, OBSCN, ARIH2, PARVB, IL11RA, CENPH, CUEDC1, RPS21, ADCK2, CAMKK1, CAST, MCUR1, GANAB, ALKBH3, SIRT2, MAN2C1, XRCC6, SPAG9, FBXL2, DRAM1, SHOC1, DHRS11, FKBP8, BCL2L13, BBS4, POC5, ECD, EPHB4, SDHC, DDX54, SEC22C, MCM8, ZNF692, PTGR1, RAB28, WASHC2A, PLEKHB2, OGA, INTS7, NFKB2, LYPD6B, HMG20B, TAF1A, NCOA4, LSR, SLC35B2, PDE9A, ROCK2, CTDSP1, MEGF6, SNF8, HARS1, DCTN2, BCAT1, DARS2, SAFB, MARK3, ABLIM3, TGFB1I1, RAD51D, ABCC3, ALG11, RABEPK, COP1, RTEL1, PCYT2, EIF2B1, PHB2, COMMD9, SAE1, TRIM16, CLASP2, TPM2, ETF1, FLT3LG, SLC17A5, AHI1, FNBP1, CRBN, MELTF, SNX19, SPG7, MRPS18C, PISD, PMF1-BGLAP, CTSF, STPG1, ARHGEF9, ALDH2, SERF2, PTGES3L-AARSD1, EIF3E, PICK1, PRPSAP2, DHDDS, SUPT20H, ABLIM1, COPE, MAP3K5, LIN54, MKNK2, B4GALT1, KIF21A, KDM1B, RANBP9, IDH3B, MIB2, BRAP, ANKRD54, PSMA3, TNPO2, IL6ST, RAB10, PRKCSH, ATP11A, ATP7B, TCP1, OGFOD1, MSRA, ATXN3, SLC25A17, TOP3B, GPR108, CTNNAL1, KIAA0319L, KIAA1191, MTCL1, PMS1, NME1, ATP2B1, RNF167, DPYD, RBFOX2, RTF2, TPP1, HAGH, SCN8A, TBC1D5, MAPDA, LRRC20, CCDC9, TMTC1, KLHDC3, DDX19A, B9D1, DAP3, FANCI, CYBC1, AURKA, ELOC, TLK2, PYCR2, RPL26, GALNT2, PHTF1, LRRFIP2, IP6K2, SMUG1, MOCS2, CCNJL, GUSB, WDR45B, LCORL, ZNF821, SYNCRIP, PIGB, PHF3, TEX22, HAX1, TMEM87A, SIPA1L1, GABARAPL1, SNX17, ALG8, SPAG1, N4BP2L2, LOC102724594, COPS7B, METAP1, CPT1A, PPP2R5C, NDUFA5, TRIQK, ZC3H11A, RAD51C, CDC16, ATIC, KIAA0586, RPE, HNRNPA2B1, CCNDBP1, ACTR3, DOCK4, BLOC1S5, RAPH1, TUBGCP5, ZNF518A, APEH, IL17RE, SUMF2, SLCO1A2, SKIC8, PPP1R12A, RASA1, LRP10, INTS8, RIC8B, ZNF778, HIKESHI, BCORL1, PPP3R1, RHPN1, TMEM106C, CBFB, CRIP2, PPIA, FXR1, DLG5, PHLPP2, PRMT5, RSRC1, MPC1, SHOC2, TNFRSF25, PGGT1B, UTP4, HDAC10, DTYMK, NEK10, CSGALNACT2, TRMT61B, STEAP3, EXOC6, MINDY3, THADA, SLC6A8, MND1, SLX4IP, BSCL2, DDX31, NPRL3, STOML2, TASOR2, AGAP6, ABCB8, KIAA1217, LAMTOR5, MCUB, TRAPPC8, HMBS, DTNB, DDO, DCAF6, ARMCX5-GPRASP2, ZFAND3, CD99L2, ECT2, NUDT5, NAP1L4, SGSH, ATP6AP1, TMEM45A, ECI2, RFX2, XPOT, RUFY3, SIGIRR, KLRC4-KLRK1, TOMM40L, RC3H2, CDH13, PPP1R9B, ZSCAN32, ACBD4, B3GALNT2, NF2, TRPM4, IKBKE, CEP170, FOXM1, ZNF561, BLVRB, TSC22D2, REX1BD, NRDE2, UBAP2, ENG, WIPI2, MRNIP, DDX52, IQCB1, HP1BP3, PMM2, MIS18BP1, MED24, SLC35B4, FKBP1A, MICAL2, GNB1, GEMIN2, AP2M1, MADD, PRMT2, ZMYM2, SMARCC1, PRMT7, DPP3, YME1L1, TIMM9, METTL6, INTS13, POLR3C, PCMT1, CIAPIN1, SLC25A39, CNOT10, NT5C3B, PPHLN1, TSLIG1, TSPAN6, TM2D1, PPARD, NMU, SENP7, HSCB, AK4, CATSPER1, ACADM, LTAP1, ARMC8, GIT1, C2orf92, SRSF4, DMPK, GGNBP2, CINP, CTDSP2, NOC4L, ANKRD27, MRPL48, PHF21A, WDFY1, PHF1, NUMA1, YAF2, ASMTL, MVK, SPATS2L, PEMT, NDUFA8, PITPNM3, SLC35H1, HMGN1, ITGAV, ANKRD11, PICALM, RUSC1, SNUPN, NDUFA13, PRKAA1, NDST1, DHRS7B, NPIPA8, PAK2, ZDHHC11, CCNB1IP1, MTMR3, SPATS2, PCNA, GABBR1, OSBPL11, WASHC3, CERT1, ALKBH6, SNRPE, ASPH, EXOSC2, PCSK6, IGF2BP3, MAVS, ARL6, DNAL1, TALDO1, ZWILCH, RABL3, IMPA1, PRUNE1, RFC4, TIMM23, PKD1L2, SLX1A, AZI2, CUL5, CDK7, BCAT2, ELOVL5, ATF2, QTMAN, SCD, MPPE1, ULK2, TEAD2, STRADA, JARID2, CSNK2A1, ODF2, WDR41, DIAPH1, NVL, IKBKB, UPF3A, AMBRA1, UXS1, PIP5K1A, NARF, RYK, IFT38, TBC1D32, DHRS4L2, ACAD8, ASCC2, DEPDC5, EDIL3, KLHDC4, POLK, RCBTB1, TRAPPC1, CCDC112, PPID, METTL5, DMXL1, LRSAM1, ACTN1, ZUP1, ATOSB, VEZT, DAG1, ENTPD6, NR1H2, POLR2H, BTBD1, HMCES, SLC3A2, ARPC2, SUPV3L1, USP28, CAPZA2, HPF1, TNRC6B, PLEKHA4, NUP88, PCSK7, EIF4G1, UBE2Q2, TMEM126B, PSME4, RHEB, PCGF6, MSN, TEDC1, NT5C2, MLH3, UBFD1, TAF2, AASDH, KIF27, ADARB1, UCK2, CIT, ST3GAL6, MAPKBP1, SLC25A30, NAPB, ATP5MC1, UBE2Q1, CD44, GALNT7, CACNB1, LTBP2, MTMR4, TTC1, POLDIP3, PSG5, ST3GAL5, NCF2, ST3GAL4, HSPA9, LPCAT3, GIGYF2, KCTD20, GCN1, MTX2, RNF121, PITPNA, MAGOH, DNMT1, NAE1, KLC4, DPP8, IL17RC, SP110, ATG7, ANXA8L1, TSNARE1, ATG5, PKIG, UEVLD, MBD3, STRN3, TCF7L2, PAIP1, RBBP4, RNF146, PTPRA, M6PR, CMIP, CD63, UCKL1, PAQR6, FAS, DTX3L, BECN1, SENP2, DTNBP1, IL24, RNF38, MOGS, PTPN4, TMED5, NEDD8-MDP1, ILF3, YIPF4, LDLR, CENPE, GIPC1, SHROOM1, HPS5, SGPL1, METTL2B, ATR, SMARCD2, TMBIM6, ATL2, AKR7A2, PIGU, MYPN, BBS9, CLIP1, VSTM1, NDUFV1, NCAPD3, CRTC2, ITGA6, MATR3, ALKBH5, NEDD4, TMEM131, DLG3, EPB41L2, DNER, FAM120B, KIFC3, PACRGL, EIF3A, TANGO2, GABPB2, NDEL1, SLC50A1, NPHP4, UBE2V2, CASP10, REEP5, GORAB, FTO, SUN1, BANP, NAPA, APBB3, POLR2J3, SCPEP1, SCARB2, IFTAP, FAM177A1, UBE2D1, LINS1, WAPL, SPPL3, TRA2A, MAPK10, HIF1A, GPATCH2L, CHTF18, TNRC6A, DOCK9, MTHFD1, RABEP2, EWSR1, HSDL2, PREPL, CFDP1, ADK, PELI3, TTF2, RPL18A, CLTA, CRCP, DMKN, PFDN5, ELP6, SLC30A9, ABI2, OASL, ZNF510, HSF4, DNM2, SRBD1, STXBP2, AMDHD2, PSMD12, CDC123, YIF1B, PIGP, UBXN2B, SETD4, MKLN1, RPAIN, ADAMTS6, TRIP12, SYNE2, CDH1, OPTN, TTLL3, ZFAND6, SLC25A33, RRM1, TOR1AIP1, ANXA8, GTF2A2, TAF13, NICOL1, RIPK1, ALDH5A1, DDX46, INTS9, TRAF2, MRPL20, IST1, EMC1, WASF3, INTS6, SLC39A14, SLC25A36, GPN3, CCDC66, R3HDM2, MTA3, UBAP2L, SENP6, RPL21, MRPS15, WASHC2C, TGM2, ANGEL2, TTLL4, NOL10, RAD23B, PSME2, MED4, CAMSAP1, FDFT1, CYP20A1, SMARCA4, UROD, FANCE, GNS, TPMT, NCDN, CASP8, MAP2K4, CNPY2, ENOSF1, UNC45A, BCL9L, UBAC2, RPS18, PLXNB2, CLCC1, PTRH1, TATDN3, ILF2, WDR19, CASP9, TMTC4, BUB1B, ACSL3, AGER, SLC25A1, FLI1, ADRM1, PYGL, PTMA, SNRPD3, DGUOK, TNPO3, HCLS1, CPSF7, FLOT2, SEC11A, MED13L, TRABD2A, ANAPC1, PSRC1, IPO13, TSC22D4, PCM1, TBC1D15, ATG9A, CHEK2, CTBP2, TARBP1, RPTOR, CCT2, ARHGEF1, GLMN, BRCA1, DEPDC1, ATG4B, TEAD4, ALDOA, GFUS, PARD3, TOM1L2, DUSP22, CLIC1, ACSS2, TSPAN4, REV3L, HDDC2, ACAD10, HAUS4, TMEM65, RNF168, FPGS, PIR, GADD45B, RETREG3, BUD23, PCNX2, HLA-E, GAPVD1, R3HCC1L, PSMB7, WBP2, EYA3, BTN2A2, ERGIC3, ISYNA1, EIPR1, GIT2, DDX42, ZNF274, MFSD8, NUP133, CCDC163, TNPO1, ATAD1, AARSD1, STK4, RAB13, STARD3, NDUFA7, SYTL3, SUSD1, HMGN3, DNAJA2, ABCC4, HJURP, MAEA, DNAJC8, COPS3, ADCK1, ATP2A2, FASTKD1, TULP3, HDAC5, MIPOL1, EPHA2, YIPF2, PHGDH, MLLT10, RUVBL2, NUP58, SF3B3, TNC, CAPZA1, VPS13B, IRF3, GPATCH8, TFG, CCHCR1, NCSTN, LYPLA1, RHEBL1, SLC35D2, STX2, BRD7, EGLN1, AGRN, FAM135A, ELOVL1, ENTR1, SEC24C, BCAR3, CKAP5, TSC1, SH2D3A, ARVCF, CCDC18, PDCD6IP, TTI2, TMEM245, PAM16, DDR1, HEXD, SLC25A19, ATG3, CPNE3, CCNC, ITGA3, WDR12, TUFT1, POGZ, TPRA1, TRNAU1AP, SLC4A2, DIABLO, NPIPB5, DGKQ, CCDC138, SLC29A2, TMEM147, JADE2, METAP2, TOP6BL, CCDC32, RPSA, PAK1, WIPF2, ADGRB2, SRP54, RAD50, SLC38A2, PDHX, BMAL1, RPL12, CHD2, NDUFS1, TNFSF13, ELMOD3, GCOM1, MRPL45, CARS2, ZNF133, CERCAM, ZNF383, NFYC, NSMCE2, ZMAT5, ERMARD, SND1, ANKRD17, DSN1, ZNF695, NOP58, ERBIN, UQCRH, SLC30A6, ASCC1, SLC66A2, GNL1, IDE, ATP1B1, PPIH, MTSS2, SEC16A, ZFAND4, MAP4K5, ACAP3, EXO1, SPPL2A, POGLUT3, SMIM7, TIAL1, PTK2, MAST2, RPL7A, ZNF512, ZC3HC1, HM13, KHK, TNNT1, DNAJB6, GART, BRCC3, MCCC1, MTMR2, GSTZ1, ELAPOR1, DENND1A, KIZ, YARS1, ASCC3, ACY1, KLHL2, PIP5K1C, UQCC2, EZH2, RANBP3, DIAPH3, H2AZ2, TMX2, SFSWAP, SSBP2, BFAR, USE1, MGST3, LSM14A, EPS15L1, DISC1, SLC39A10, SWAP70, KIN, GTF2H3, RHOA, MYB, DYNC2H1, RWDD3, MGAT5B, VEGFA, RNPEPL1, POLB, BUD13, CYB5B, TSNAX, TMEM39A, NUP98, RTN3, LASP1, RPS16, CAPRIN1, TIMM44, QTGAL, TMX3, PUS3, TBC1D3F, TRPC4AP, DRC10, CCDC91, VIRMA, TNFRSF1A, P4HA1, MRTO4, OSBPL5, DENND5A, TBC1D12, CSTPP1, MAGT1, LUC7L3, AP1G1, RPL13A, SGMS1, CDK5, ARMC10, IFT81, TRPC4, MSTO1, RBBP7, MON1A, SETDB2, DSTYK, CARMIL1, HTRA2, USP33, HNRNPC, PIGT, ALG9, RCAN3, XAF1, GRIP1, SEMA3B, CLN3, MTG2, SLC25A32, NUBP1, PPA2, TRIM24, ASIC3, PSMD1, CNTNAP3, CRTC3, HFE, POT1, HACL1, SLMAP, DCBLD1, NR1H3, TMEM44, NUDT3, ARRDC1, DONSON, MFN1, SPIDR, UBA52, PSMF1, NRDC, RPS8, PANK2, UQCC1, TINAGL1, CSNK1D, AFG3L2, XPO6, STAC, RND3, KYAT1, PNPT1, CD47, PRKCI, SLC26A6, VIPR2, PIK3C2A, XPNPEP1, RAP1GDS1, LETM1, ANKRD13C, SLC16A5, RAB5B, FOXRED1, MVB12A, TEAD1, PFKM, KLRC2, E2F4, PHAX, CPSF3, ABHD3, SNRPN, POMP, TTYH3, CCDC122, DEMA1, FCHSD1, SMAD5, FARS2, MRPL13, CNN2, ARMH3, ADD1, ARHGEF39, USP39, CARD8, UBXN2A, MED17, OSBPL1A, COX6C, NF1, ACP2, RAP1B, TMEM192, PIK3C2B, EI24, LRRC28, ZNF185, FGD4, HDAC7, XPO1, UBQLN1, ACACA, CEP85, ANO10, TFRC, PIGF, STAU2, GTPBP3, EPS8, NCBP3, JADE1, ANO6, CNIH4, PSG4, TMLHE, ATXN2L, PDSS2, PDE8A, SLIT2, PKM, MED25, RNF135, PCID2, GALT, RPL36, CBY1, SLC41A3, TMBIM1, TFPI, HPCAL1, NPIPB3, IFT80, PRRC2C, EXT2, C1QBP, MED15, PFDN2, KIAA0753, RSRC2, RNF14, COA8, CSNK1G3, GOLIM4, CCM2, DECR2, TMC6, CYB5A, NIPA1, ZDHHC20, TIPIN, TRIM37, TCAIM, BAIAP2L1, RAB34, EIF3L, COL12A1, JMJD8, DENND3, BIVM-ERCC5, SRSF11, IFI44, NQO1, NME1-NME2, YY1AP1, AKIRIN1, TRIM5, STAP2, PRPF19, BORA, NTN4, MAGI1, PLD2, RAD51AP1, GTF2F2, CCND3, HDLBP, RPL35A, VASP, SEC31B, IL17RA, ZFX, CDK20, TOP1MT, ZFYVE26, MELK, ACTR2, FGGY, FBXL4, PDZD11, ABCD4, CTSC, CKLF, ABHD14A-ACY1, DDX21, MAD1L1, GOLGA3, DYM, FGFR3, CAPG, BCAS4, ARMC1, NIPSNAP1, NOB1, MFF, TIMM23B, ZCCHC17, PPP1CA, PRKAG1, ANKS3, TMEM255B, CHORDC1, USP14, CEP295, ARPC4-TTLL3, MACF1, RARG, RPL13, ARIH1, FASTK, PSAP, CSF2RA, DPP7, CHID1, ENGASE, RBM23, OSER1, FLOT1, YPEL5, ANAPC10, NPIPB4, AGPAT4, RNF170, BAG6, CCT4, SLC35A1, RPA2, CDK5RAP3, MAP2K3, TUBD1, ZBTB17, PSG9, DNTTIP1, RAD52, UROS, BID, CACNB3, RFC5, UBE2C, TMEM218, SLC71A1, IFNAR1, THYN1, NOP16, WARS1, MEF2A, DDX5, LAS1L, ABCC1, RNF10, ST6GALNAC6, ACOX1, BCL7B, SLC25A3, PSMD9, PCCB, NMT1, SCRIB, IZUMO4, MACROH2A1, ZBTB35, NELFB, SLC66A3, NEMF, C2, PLAT, PARK7, FAM193A, CLPTM1L, ARHGDIA, TTC13, ZSWIM7, MRPL21, DCAF12, PIK3CB, OGFOD2, TBCEL, IRF1, COL5A1, NCAPD2, XPNPEP3, SLC25A26, CCDC88A, PYCR1, RRM2B, ADSL, ERP44, GRAMD2B, TRMT11, ZDHHC4, FADS3, GOLGA2, GBF1, EIF6, SMIM11, TBCD, FANCL, LRRC49, ATG13, TAPBP, ITGB5, ORC6, GAD1, NUP85, SFMBT1, NUCKS1, PHLDB2, MUC16, HAUS5, MTCH2, C8orf76, CSNK2B, ZNF202, PMS2, DCTN6, NUTF2, CLCN2, GALNT10, TAF6L, SUGP1, DPM1, PTPRM, RBM39, CTC1, GALK2, DUS2, PPP3CB, CROCC, PPP6R2, EIF3H, NDRG1, ACP1, ELP1, ATP5PO, SEC31A, RPL9, CDK19, HMGXB3, DPP9, FOXJ3, HNRNPDL, HNRNPH1, RFC2, P4HB, SHLD2, CENPO, EIF2AK2, NSMF, NDC1, PMVK, NIPSNAP2, TSC2, EIF4ENIF1, STAT3, UGDH, ANAPC16, UBE2J2, BCAS3, EPRS1, ME2, ABI1, ACADVL, PDPR, MPV17, BRD8, DUS4L, ZNF559-ZNF177, TPM3, LDB3, PAFAH1B1, AGAP1, SLC12A3, PACSIN3, TNIP1, RDM1, PEX7, COL13A1, SLC44A1, METTL2A, SKA3, ABCA7, MEGF8, TRDMT1, NME7, FAM13A, PIGQ, RPN1, ZNF346, HSPBP1, ECE1, SEC23IP, FRMD5, AKAP13, PDCD2L, DPH5, NUP43, RPL10A, MAP2K1, HSD11B1L, KIF13A, CRELD1, DOCK6, SCP2, TMEM63A, PAOX, ASNSD1, NUP37, KIF18A, CRELD2, POLE2, INPP5E, MBNL1, AP3S2, WDSUB1, KLHL23, PGM2, TIMP1, OSBPL8, ARHGEF17, ECH1, TARS2, ABCF1, TRAPPC12, CABIN1, MYO1B, RPS12, NSRP1, FAM169A, FGFRL1, PILRB, MYO19, KCTD10, IMMT, NAP1L1, TKFC, SCAPER, RETSAT, RMC1, PNPLA6, PSME3IP1, PLOD1, TTC23, SYTL4, MYO9B, PHTF2, MAPK14, SFT2D2, TAB3, DNM1, KYNU, PARN, PTCD2, USP54, SPEG, TENT2, TMEM14C, SELENBP1, IPO7, ANXA4, HORMAD1, RELA, MYBL2, SLC71A2, GTPBP10, XRRA1, ERI3, CD46, MEF2D, ARFGAP2, RBX1, GAS6, EXOSC9, LSM14B, PLEKHN1, GSR, QPCTL, WNK1, MAPK8, EFCAB13, OCIAD1, CARF, RPS10, ZNF385A, ZER1, COMMD4, GATD1, SLBP, TARDBP, DERL2, FANCG, ACAA1, BMAL2, TYK2, BTN3A2, MORF4L2, PTPN2, SPAG4, DMTF1, VPS4B, HUWE1, ZNF426, FXR2, NUF2, LAMA5, APP, WASF1, HTATIP2, PUM1, SLC39A9, IBTK, PIGS, L2HGDH, ALG5, CAMK1, ST7L, HSF2BP, CCDC14, HNRNPUL2, GSDMB, TPD52L2, CS, FBXW4, CNOT8, SCMH1, HNRNPM, NSL1, PGS1, DPH2, PHACTR4, ATPAF2, CANT1, APH1A, CAMTA2, UPF3B, NEURL1B, UBE2V1, NFIC, ATF7IP2, SAP30BP, CDC25C, DGCR2, ACER3, IFT122, PIGX, TTC27, PSMB3, EXOSC10, SLC9D1, GSK3B, NBR1, RAD51, CDK10, SPOP, ADGRE2, PER1, CDK4, CBX3, TMA7, CANX, DZIP1L, FAM184A, LONP1, KLC1, QTRT1, SPG21, NMRAL1, TMEM14B, NASP, ZFAND1, MRPL55, BNC2, CSAD, TFDP1, KNSTRN, ATP7A, NBPF14, MRPS6, ARHGEF40, TEX264, PIF1, ADPGK, TM7SF2, RMND5B, C2CD5, SH3BGR, GTF3C6, PAN3, GRK3, UBL7, HIVEP3, SMARCA2, CCDC85C, LETMD1, TMEM33, CYFIP1, SPRYD3, CXorf38, CPNE2, ARPP19, MTHFD2L, TCF3, SNRNP40, DDB2, TMEM259, RAD54L, ZKSCAN5, DET1, TOR3A, TMEM50A, NR2C1, ARRB2, ATE1, LIMCH1, PLCG1, SNX6, ZFC3H1, EXOC7
